Gene lists read by software from the paper's tables and supplementary files (Rummagene). Names were converted to human gene symbols, whatever the organism studied; row order is not kept.

Genes (1076): RNF130, ALKBH4, RB1, UTRN, ZNF766, LCMT2, FUS, HRH1, WHAMM, GALNT3, FHL2, LPP, STK17A, TRIM38, DHX38, VARS1, CDCA7, PHKA1, RIN3, DUSP6, ZNF217, SPART, ELOVL5, ZNF717, PRC1, SLC12A7, EPS8, MLH3, KCTD15, GABBR1, BHLHE40, RRP36, AGPAT3, IRF2, RAVER2, NUDT19, PRKD1, ZFP37, ID1, FAM169A, TP53I13, KLHL9, PEX10, EIF5A2, NTN4, CHFR, PGAM5, THTPA, LDLR, WDR1, TMEM183A, RANGRF, ZNF75A, RNF145, TRIM4, DIAPH1, NHEJ1, DNAH14, SERTAD1, APBA2, ECHDC1, DUSP19, DNAJC11, BNIP3, IFT46, SNAP23, NOL7, ZNF544, VPS39, OCIAD2, ZNF585A, TNIK, MCOLN3, TMBIM1, MRAS, DNMT1, SFXN3, AGPS, FERMT2, ISL2, DNASE2, THG1L, TRIM59, FSAF1, DSN1, BTG3, MYO1D, RECK, MGLL, ADGRG6, TLE3, ZC3H12C, AKIRIN2, EPHB2, FEZ2, CACNA1F, ZNF213, PRNP, PKN3, MGMT, PRDM11, BOLA1, C10orf88, TMEM144, PPCS, MACROH2A2, DPYSL2, MVP, DSG2, UEVLD, CYBRD1, SP110, FAM111A, KIF7, RREB1, ANK3, CCNB1, DNAJC15, TOMM6, ZNF83, HINT1, PLEK2, FAH, BRCA1, GNA13, SMUG1, KCNK1, TMEM42, PLPP2, MFSD6, MYO1E, TRPC1, CFAP263, HOOK1, LTBR, PRMT6, AVEN, OGFR, RAD51D, ZNF682, WWTR1, CSRNP1, MIS18BP1, MLX, CNTNAP1, ZNF879, CENPT, TYMS, ARL6IP6, TNNT1, ZSCAN18, EEF1AKMT1, SND1, FERMT1, BOK, SLC29A2, KANK1, GALC, PITPNA, TRAF5, SRRT, GRAMD2B, MPDZ, SOX9, SNX33, TRAF3IP2, HMG20A, NICOL1, TBC1D9, ZNF304, EHBP1L1, PTPN21, SLC25A6, CYB561, MCFD2, KLF13, CHD1, ROR1, ENO1, CAV2, MYD88, NT5C, SEL1L3, CAST, PACSIN3, PLSCR1, DSE, PTPRS, TRIM47, PROCR, IER3, ESRP1, ARHGEF5, TMEM106A, FRMD6, MYO1C, IL15RA, MAL2, PRICKLE4, OSGEPL1, EEFSEC, TRIM14, LYSMD2, ZNF264, TBL3, SLC39A1, CA13, MYC, GCSH, STAB2, YTHDC2, SETD1A, PCGF5, C5orf63, SLC16A7, NDUFA11, UBR1, WDR77, NPC2, FAM241B, MYOF, TCEAL9, GNG12, ZNF550, NUP210, CASP8, AIG1, STX2, ZNF256, VAMP8, CRTAP, SP100, MAP9, TRIP6, PPP1R8, TMEM25, PDHB, CNKSR1, ZFP36L1, TMEM179B, ZSCAN16, FGD1, ZNF839, CD109, SYTL1, SNX7, PYGO1, OXCT1, TMCO4, ATL1, ZNF300, SFT2D1, ZAN, DNASE1L3, HFE, NEO1, ITGA2, ZNF185, IRS1, PPIB, GLRX2, CHST15, TGFBR2, IGF2BP3, SDHAF3, GRK6, TSTD1, MNX1, UBE2E2, EXPH5, CDK14, CDCA3, MAP7D3, VAMP3, BBC3, MID1, EIF2S1, ZFP30, AKR7A2, SLC16A1, SMARCA4, FBF1, STAT6, RCCD1, TBC1D8B, ARHGAP10, PARP3, SRPRA, CTSA, KPNA4, ATXN1, MTUS1, TEF, NEK6, ANXA1, THAP2, CCND1, LDAF1, SPTY2D1, TECPR2, PRSS23, SHROOM3, ANXA11, ZNF844, MAGEE1, SUSD1, RNF135, PRPF31, SPRING1, LRP12, UBE2L6, ZNF506, GULP1, RRBP1, STARD4, ATRIP, SPRED1, NAT1, ATP6V0E2, TMEM43, TNFRSF1A, MAGEH1, PPIL3, POLL, C9orf78, TRIM34, SLC35B3, DGLUCY, TAF1D, MTIF2, STBD1, CAPG, PLK4, ARHGAP11A, TMEM54, GLRB, ZNF573, GLMP, AMOTL2, NMNAT1, AAMP, CTDSP1, CSTF2T, GNB5, CARD6, SGCB, MECR, FAM114A1, MAP7, SMARCA2, PLEC, PARP8, CDC26, ZNF502, BUD13, RFT1, DHDDS, F2RL1, SCHIP1, FAM171A1, ZNF559, MTAP, AHNAK, NT5E, HSD17B8, TMEM151A, PKP3, UPRT, TMCC3, ZNF91, PAM, TRIM5, CSRP1, LRRK1, LTN1, PGM1, CMTM8, BRIP1, BASP1, PTEN, SLC38A1, ECHDC3, SYPL1, ME1, NUS1, SAFB, INTS9, PRKCZ, RND3, ZNF709, BAG3, OCLN, TGFB1, ZNF530, ROBO3, LMF1, MRPL44, IQGAP1, ZNF630, B9D2, ZNF14, NMI, NXPH3, PSMB8, ZNF518B, CORO7, COPZ1, AIFM2, STAP2, PCTP, GSDMD, TCEA2, UBA2, KCNN4, PARVB, FBLIM1, HOMER1, BMAL2, CNBP, ZNF554, MRPL38, PRTFDC1, ATP10D, FSD1, AP1M2, GBP3, ZNF329, SNX4, NFKBIL1, ZNF462, MGST1, BACE2, SLC39A4, EXOC6, AHNAK2, ELOVL7, TMEM39B, TCEAL8, TFAP2A, ALCAM, NMRAL1, ZNF558, MYH10, ATP8B1, ZNF880, EHD4, IFI35, HPSE, SERPINB6, FBL, CBX6, ZNF141, TIMM23, HENMT1, ZNF22, DOLK, TPRA1, PLEKHG4, PCID2, IFIT5, TUBG1, RILPL2, RANBP17, SLC10A3, CRIM1, PARP6, AMIGO2, YAP1, DECR1, ARHGAP42, CRB3, FANCI, TRIAP1, PHF11, KLHL36, NUDT12, RASEF, ICAM3, STXBP2, NAT9, SMARCD3, ZNF239, TICAM1, JAG2, ANTXR1, AKAP12, BLVRA, OSBPL10, MAML2, FRMD4B, LIF, RUSF1, SLC25A43, FAT1, CORO2A, SLFN5, SLC22A15, ZNF605, GSTM3, TSG101, EHHADH, VPS35L, GHDC, METRNL, ANXA3, RCAN3, CAVIN1, ITGB5, SP140L, ARHGEF17, SQOR, ZNF426, ZNF253, MLPH, ELF4, BAD, SRSF2, MCMBP, ECHDC2, HACD1, NECAP2, ARSJ, NAGPA, NPHP1, EPHA2, PEX6, DBI, CCDC106, SYDE1, POPDC3, TGFB1I1, LGALS1, SPIRE1, PAWR, NINL, PAK1, COX15, IVD, MARVELD2, TPBG, CHCHD10, F11R, EGLN2, WDHD1, CDC42EP1, POP5, IER3IP1, PIGB, NDUFA9, BIN1, CAP2, S100A10, APOBEC3B, LONRF3, BCAR3, AHR, ATP6V0E1, TSPAN13, ZDHHC2, SGMS2, MFN2, PLAGL1, MRPL23, DNAJC7, OAT, PPIC, DTX3L, SIGIRR, EPDR1, CBR1, SPATS2L, POLDIP3, GCNT2, EFNB2, ETS1, MCUB, GADD45B, ZNF827, TSPAN6, TOM1, MRPL37, MAP1B, SPINT1, KIF26A, MOCS1, CIB1, PATJ, ECI2, SKAP2, AP4M1, CYBA, ARHGEF9, P3H2, CD320, FANCM, SPINT2, CASP7, VCL, LGALS3, TM4SF1, HSD17B11, ZNF419, TAP1, MARF1, MLKL, ZNF165, NOTCH2, ZNF331, PHACTR2, LAMB2, OSBPL3, ADM, ZFP3, FZD6, TMC6, PPIP5K1, PXMP4, ZNF30, P4HTM, MCPH1, CUZD1, FANCF, PMAIP1, PFDN5, RPF1, PLOD2, PCBD2, SFN, FER, ZNF20, PHLDA2, SURF1, RANGAP1, CWC27, FAM50B, ENOSF1, TMEM64, RIOX1, KIRREL1, ARL6IP5, TRADD, CD302, PRRG1, USP5, KIF1C, FXYD5, ZDHHC4, MPZL3, ZFYVE21, MYO10, FXN, RETREG1, SVIP, CCN1, ZNF569, POP7, RRAS2, ZNF174, DMKN, MCM4, PLEKHO1, STK11, MRPL42, CD81, ZYX, TBC1D9B, TRIM56, NDUFS2, ATG2A, ABLIM1, IRAK1, PTPRK, TKT, SDSL, TSPAN5, PPP1R13L, KRT80, FAM168B, ESRP2, ALDH2, KLF5, ITPRIPL2, NQO1, PLS3, TUSC3, KCNS3, MID2, LRP10, GPX8, SH3D19, ATP8B2, CHRNA7, LRRC8E, PTPRA, ITPR3, POGLUT3, RBM47, GRK1, ZNF829, DBNDD2, RGS20, ZNF71, LRFN4, PRSS16, STING1, INVS, PDIA6, SMARCA1, ARMCX3, R3HDM1, HIVEP2, ZNF746, TUT1, IL13RA1, ANKRD6, ZNF134, NGLY1, TES, EPB41L2, ZNF280B, WASF3, CDK10, MOV10, HLTF, SH3RF2, PLCB4, RAB11FIP5, ID3, ARHGEF10, PPP1R9A, HES1, S100A16, INPP5K, PTER, ZNF561, MKNK2, LGALS8, IRF3, ZNF608, WASF2, ZNF618, FMNL2, ZDHHC23, ELAPOR2, PRKCH, DNAJC22, CAV1, NHS, SH2D4A, UBP1, GPR39, PRDX2, MYEF2, BLVRB, ARHGAP8, SPIN4, ZNF785, TFCP2, SPR, PFKM, KATNAL1, CBX7, NECTIN3, IK, RRAS, DLD, MON1A, NIPAL3, TMEM127, PLEKHA7, COQ10B, IGFALS, SH3BGRL, CD9, ZNF347, PLAA, DYRK4, ZNF175, DHRS3, PLCE1, NME3, PIK3R4, TBC1D10A, PTGES2, ANXA2, TNFRSF12A, PRKAA2, ELL2, LARGE1, GTF2E2, HTATIP2, MIPOL1, ZNF155, ABCC4, ARAP2, RNLS, GSTT1, CDS1, OBSL1, ORC1, CLIP2, TRAM1L1, CARMIL1, S100A13, ANKS6, LSR, ABCC3, ARRDC2, DSP, POLG, RAB32, BAG2, PNO1, G3BP2, RPP38, GAS2L1, GSDME, PARVA, AP1G2, RFX7, NUDT21, SLCO3A1, CRHR2, ZNF420, ZNRD2, CDH1, RHOC, IL34, CSDE1, BCL9L, CHMP4C, GALM, THAP4, ULK2, PSMB2, SECTM1, NOM1, PM20D2, ZNF468, CHST11, TMEM117, EVPL, LATS2, VRK2, LIMCH1, RPL7, DTL, NEK9, TMEM216, PTGFRN, PYGL, CCNH, HPS1, SPSB2, TMEM161A, EFNA5, DCP1B, PARP12, OPLAH, GJC1, FAM241A, ARHGEF16, ZFP28, GNE, TGIF2, RNF217, EML1, DUSP23, NRSN2, FAIM, MYO5C, DHX15, NAPRT, MNS1, IFT74, FASTKD5, HAUS8, NUSAP1, TNFRSF10A, NRIP1, TBC1D2, CCDC12, MARVELD1, PHLDA3, GCA, LDOC1, SPSB1, VIM, SS18, SLC26A11, RALB, SACK1H, TUBA4A, SNRNP25, ADGRG1, JPH1, LPAR2, NKX1-1, SNRPB, HK1, PGBD1, GLI3, CAMK1, ZSWIM3, PHLDA1, CD99, RER1, FUCA2, CD44, CMTM7, KIFC3, MICB, SGCE, NLRX1, FUT5, FHOD3, ENPP4, OAZ2, QNG1, SCML1, DIP2C, ZFP82, EMP3, PPL, SUV39H2, GSTO2, TPD52L1, TIGD7, SLC27A2, RIN2, ZNF597, CDCP1, ERLIN1, UGT8, MDFIC, CYP2R1, LAMB1, SCAND3, HEXB, NETO2, AUH, PIGQ, TRNAU1AP, EIF2S2, ANAPC5, ZNF384, ZNF606, DZIP1, B3GALNT1, HMBS, PRRG2, EFR3A, TMEM45A, CDH2, NAP1L5, SORL1, ZNF570, ZNF215, SETD6, INTS11, NIBAN1, HSD3B7, UPP1, MAGED1, CPPED1, KLF4, MOSPD3, DPP7, RAB31, CTNNA1, ARPC1B, SLC35D2, VANGL1, CCDC88A, NT5C2, NTSR2, HYLS1, CASP4, E2F5, COQ4, TMSB15B, MGST2, NPDC1, INTS5, RPP25, ZNF503, CHST3, SOAT1, HOXB7, MYADM, C19orf33, NCAPH, IKBIP, TRIM21, ZFPL1, OSMR, OPN5, CPT2, PNPLA4, TRIM68, PSMB9, LYN, NEU1, DDX20, SEC11A, SLC35F2, EAF1, ZNF614, PCNX2, ZNF747, RPL39L, TP53, MDK, SDHB, BSG, RAI14, MET, MYO1B, CGAS, ACOT9, TSPO, INPP4B, IRX3, TANC2, CAMK2D, NR3C1, NOP56, PTPRG, OSBPL6, TCF7L2, LRP5, TEX264, PLP2, TNFRSF10B, PLK2, CYP8B1, DDX49, LDLRAP1, CTSZ, CTSC, KIAA1586, ZDHHC16, CRIP2, CBS, DGKE, IFT25, CHRNA5, INCENP, ELOVL1, TGFBI, LMNA, GRB10, OVOL2, FBXO25, C2CD2, IFT27, TIMP1, CDC42EP3, FARP1, ELF3, DHX37, AGPAT2, DAPK3, MAPK13, EPPK1, HERC5, PSMD12, TNFRSF10D, CDCA7L, PHGDH, ADORA2B, BRAF, COASY, LGALS3BP, ADCY3, MRPL17
Column: 12864_2016_2375_MOESM3_ESM.xlsx-S1_-_CCLE_Genomic_Output-Unnamed_1

Genes (737): LRP1, BLTP1, MYH15, TNXB, CTNND2, EP300, TRPM6, SCN7A, PREX1, PCDH15, ALK, RIMS1, PTPRS, CELSR2, TRRAP, PTPRK, RGPD4, MUC3A, FRG2C, KIF26B, PKD1L3, CENPF, NOTCH4, NBEA, TIAM1, USP34, CNTN4, MAGI2, ZNF831, ARFGEF3, MGAM, PCARE, PCNX1, NFASC, ADAMTS16, CIT, NIN, MYO5B, SCN4A, ASH1L, STARD9, DNAH9, FLNB, INTS1, CACNA1C, BIRC6, ARID2, COBL, CELSR1, USP6, LTN1, MAST4, TRPM3, DROSHA, TPR, PTPRZ1, MYH2, MUC2, THSD7B, ANK1, SORCS1, TRANK1, UNC79, MYLK, SCN9A, COL5A3, PCDHB7, FSTL5, MPDZ, FAM120B, ST18, MYH14, CSMD3, CRB1, LRP1B, ADGB, ZNF423, ACACB, SBF1, MYH8, SEC16A, ABCA9, SORL1, PPP1R9A, OTOGL, MED12, CDH9, ZNF658, FLG, GRIN2A, IQGAP3, ANK2, MYH9, SPEN, ADAMTS7, TRPS1, KIF21B, IGSF10, RP1L1, C6, HDAC9, PLEC, ZFHX4, ATXN3, RTTN, PDCD11, ADGRB3, NLRP3, PKD1L2, PAPPA2, COL7A1, FAT2, ZIM2, TNS1, TTN, NYNRIN, EP400, LILRB2, DGKI, CCDC39, SCN1A, TNR, ADAMTS9, IGSF3, KEAP1, CCDC141, DNAH10, SDK1, TP53, MYO3A, RYR3, MGA, ZNF804B, DYSF, ZP4, PZP, FAT1, DOP1B, GTF3C1, CSMD1, FAT4, VPS13B, FAT3, AHNAK2, CNTN6, ROS1, GRIA1, ADAMTS19, BMS1, CACNA1G, PCDHB11, CACNA1E, CSPG4, NRXN1, ZFYVE26, PCNX2, XIRP2, DSP, RANBP2, GRIN2B, CAMTA1, PTEN, ARID1A, KCNH8, SPATA31H1, HERC2, DNAH11, JMJD1C, DNAH1, PRDM9, GGT1, ITPR1, MUC19, LOXHD1, COL6A3, CECR2, PPIA, SEC16B, CNTRL, PBRM1, SPEF2, TPTE2, SVEP1, BRCA2, PRRC2B, NID2, PLIN4, ATP10A, TG, POTEJ, COL1A2, DNAH7, DCC, FLG2, NBPF10, DNAH3, CTNNA2, TRIM64B, GON4L, DLGAP2, SCN5A, MDGA2, CFAP65, DST, NEB, MYH11, HIVEP2, LILRB1, ATG2B, TRPM1, PXDN, CDH8, HLA-C, CHL1, ADGRL3, DNAH14, GOLGB1, ZNF99, LRRC7, NRAP, NBPF14, ITGAX, MEGF8, CEP295, BRWD1, COL15A1, NCOR1, COL11A1, USH2A, HIVEP3, ARAP2, DDX11, RIF1, CD163L1, STAB1, ADGRG4, ABCA4, NCOR2, TEX15, HERC1, CLASP1, SPEG, MYCBP2, ANK3, WASHC2A, IQGAP2, NSD1, SLIT3, PEG3, FASN, VCAN, CLCN1, HECW1, POLE, HUWE1, MYH1, VWF, ADAMTS20, KCNB2, COL14A1, LRRK2, FLNA, MYH13, PREX2, DOCK10, NINL, MXRA5, PDZD2, SIPA1L3, SYCP1, ZFAT, CHD8, GRM1, MAP1A, LEPR, EPHB6, AGBL1, MYO16, KDM5B, MDN1, BPTF, CPS1, DOCK11, SZT2, ANAPC1, PRKDC, TLN2, VPS13D, NLRP4, RIMBP2, SLX4, TECTA, ASXL3, FRYL, CNTN5, ABCC11, PTPRM, TSHZ3, ADAMTS12, MYO18A, ABCB1, CPAP, TACC2, FMN2, ROBO1, RNF213, PCNT, SMG1, DNAH17, EFCAB5, SYCP2, YEATS2, PXDNL, UTRN, IGF2R, PLCE1, BDP1, TNC, PTPRB, CAD, LAMA5, SPTBN2, ITGB4, LPA, LAMB1, ABCA7, ASTN1, CEP192, COL5A1, DISP1, ZNF717, DNAH8, GIGYF2, SHANK2, THSD7A, CHD7, NUP205, PLXNB2, ARHGEF5, PCSK5, CELSR3, DCHS2, PCLO, LAMA2, COL3A1, SPTBN1, DENND4A, NWD1, AOX1, HYDIN, TRIOBP, TMEM132D, ATM, RGPD3, CLSTN2, TTC28, APOB, NLRP13, GPR50, MYOF, MRC2, HTT, GPATCH8, SYNE2, PKHD1, UNC13C, SEMA5A, UNC80, NCKAP5, ITGAD, AFF2, DYNC1H1, SPTAN1, GOLGA8J, COL4A3, XDH, MUC12, DOCK3, STXBP5L, UBR4, NLRP2, ALMS1, TUBB8, DMBT1, PCDH10, VPS13C, PSG6, MYO9B, WDFY4, PLXNA1, PSME4, CEP290, ADAM7, ABCA5, COL20A1, MUC17, DIDO1, TCHH, KIF1A, ABCA6, EPPK1, DMXL2, MUC4, COL24A1, FCGBP, MST1, EYS, GRM8, ITPR3, CEP350, RNF17, UTP20, AKAP13, FBN1, FRMPD2, INSRR, NUP210, CUBN, PI4KA, NLRP5, SORCS3, OBSCN, ASPM, EPHA6, LTBP1, TRIO, MAP2, KIAA1549, POTEF, ZNF729, CMYA5, HCN1, ADGRV1, KALRN, RB1, OR5L1, SDK2, VPS13A, MUC6, SPTB, ZFHX3, ERBB4, CHD5, WNK2, PAPPA, MED12L, MYH7, LAMA1, ATP10B, MYO15A, SPTBN5, SRRM2, EPHA5, ADGRL2, CNTNAP4, DOCK5, SPHKAP, CDK5RAP2, DCHS1, XRN1, ABCA12, NALCN, EML6, KIF20B, NBPF20, CDHR2, PLXNA4, PRRC2A, ABCA8, SRCAP, LYST, ADAMTSL3, ZNF208, CDH23, TRPM2, SCN10A, ABCA3, KRAS, PKDREJ, NOTCH1, MACF1, NAV2, ATR, ASTN2, KCNT2, MYOM2, CHD6, PCDH11X, LAMC1, MYOM1, CACNA1D, ARHGEF40, EIF4G1, FNDC1, DOCK4, FLNC, GPR179, MYO5C, CPLANE1, COL19A1, CACNA1A, MTUS2, TPTE, UNC5D, URB1, PLG, MYO7A, MUC3B, NTRK3, PRAMEF1, SLC8A1, NIPBL, PLXNA2, ARFGEF2, FER1L6, ITPR2, FRY, MDC1, OTOA, ABCA13, ANKRD11, DOCK1, CREBBP, FRG1, DISP3, AHNAK, PLCB1, WDFY3, ABCA1, KIR3DL1, SPTA1, NOTCH3, POM121, ZNF536, RAI1, TEP1, EGFLAM, VWA5B1, KEL, ZNG1A, ZNF318, DLEC1, HECW2, GREB1, APC, ERCC6, COL2A1, PPP1R3A, FN1, BCLAF1, KSR2, ZNF407, SLIT2, CDH10, CSMD2, ABCC9, SIPA1L2, MECOM, CNTNAP3B, OTOG, LRP5, ZFPM2, GLI3, ABCB5, DOCK2, COL11A2, ADAMTS18, EEF2KMT, PLCB4, DNAH5, EVPL, TNN, ZNF292, CHD9, SCN2A, ARID1B, MUC21, ARHGAP32, CACNA1I, DGKB, KDR, SIGLEC1, NCAPD3, EML5, NF1, KRT6C, MYH6, COL22A1, CUL9, MUC5B, MUC16, HEPHL1, CAMSAP1, HRNR, TAF1L, POLQ, CACNA1S, EPHA3, LRBA, A2M, LAMA3, ABCA10, DSCAM, ATP7B, CTTNBP2, FREM3, C3, MAGEC1, MYO9A, EPB41L3, GOLGA3, ANKRD30B, ADCY10, SON, COL12A1, RYR2, PDE4DIP, CNTNAP2, SCN3A, ABCC12, BRAF, RIMS2, USP24, TMEM132C, FREM1, FBN2, PDE3A, PPL, PHRF1, ALPK3, KCNH7, DSCAML1, CR1, MYO10, PKHD1L1, SLIT1, RETSAT, DUOX1, MYH3, NAV3, DMD, VCX3B, LCT, COL6A6, IGFN1, CDH18, ATRX, COL5A2, MYO3B, OTOF, CEP170, ACAN, PATJ, SMARCA4, FBN3, SVIL, POTED, DDX60L, SACS, ZDBF2, PTPN13, HEATR1, CACNA1H, WNK1, DNAH6, AKAP9, MYH4, CNTNAP5, PIK3C2G, SYNE1, LAMB4, DPP10, TEX14, KCNH5, ABI3BP, LRP2, ANKS1B, SI, PKD1, NBAS, SCN11A, FREM2, MUC5AC, MKI67, HSPG2, ROBO2, STAB2, AGAP4, FRAS1, CACNA1B, F8, ANKRD30A, RYR1, BSN, AKAP6, NUMA1, SPAG17, COL4A4, RELN, XIRP1, YLPM1, DNAH2, DUOX2, PTPRD, ZNF462, MYO7B, PCDH17, MYBPC1, SETBP1, MYO18B, PCDHB8, UBR5, CENPE, BAZ2B, ANKRD17, CDH12, DNHD1, CNTN3, USF3, ANKRD26, F5, PPFIA2, OR2T33, ZNF479, PIK3CA, PDPR, PKD1L1, PRUNE2, RP1, SETD2, COL9A1, ZFHX2, KCNU1, PTPRT, C2CD3, OR11H12, OR4F21
Column: 12864_2016_2375_MOESM3_ESM.xlsx-S1_-_CCLE_Genomic_Output-Unnamed_2

Genes (140): TMEM87B, SND1, NEO1, ZNF239, YME1L1, ZNF329, CBX6, SMARCA4, MLH1, CBX7, FAT1, TSG101, ZNF134, RAD54L, EFNA5, ZNF586, HTATIP2, DNMT1, PPP1CC, SAFB, PLAGL1, GSDME, ZNF558, KANK1, H2AX, MON1A, ZNF215, EPHA2, SNX7, TBC1D9, MTAP, PAWR, ZNF71, AKAP12, ZNF559, ZNF140, SYDE1, SLC39A1, ESRP1, ZDHHC2, ZFP28, ELOVL1, ZYX, SMARCA1, CHD7, ZNF426, CAV2, TBC1D8B, MTUS1, PRMT6, RIOX1, SOAT1, ZNF550, NRSN2, PLEKHO1, TGFB1, TUSC3, ZFP3, SCML1, ZNF155, ZNF20, RB1, YAP1, TCF7L2, ZNF468, SLC26A11, TUBA4A, LARP6, ZNF502, SFN, NEDD4, PHLDA3, GSTT1, SMARCA2, SETD1A, TBL1X, TES, ELOVL5, BRCA1, TNFRSF10A, RUVBL1, RRAS, ZNF331, EMP1, ZNF83, SPINT2, MYO1E, ZNF561, ETS1, WDHD1, PLCE1, STK11, KMT5C, PTEN, NSD1, PCGF5, TCEA2, TP53, HECTD2, RAD23B, BIN1, PLAA, CYB5A, PFDN5, SFT2D1, ZNF597, PRDX2, SP100, ZNF606, ZNF419, CAV1, ULK2, SLC25A24, PTPRK, MECR, LATS2, HLTF, ZNF317, INPP4B, TGFBR2, KLF5, UBR1, RND3, SETD6, SMAP1, TGFBI, ZNF14, CHD1, CHFR, PDHB, EPHB4, CASP8, SIRT2, TNFRSF10B, THG1L, ZNF136, ZNF354C, SUV39H2, USP5, ANXA1
Column: 12864_2016_2375_MOESM3_ESM.xlsx-S2_-_CCLE_Expression_Output-Unnamed_1

Genes (946): TRIM4, NMI, ARHGEF5, TRAF3IP2, RER1, IGF2BP3, MPDZ, CD44, TMBIM6, ZNF300, PLEK2, RAB32, MAP1B, ALKBH4, KIF15, PRDM11, MECR, TCEAL4, NFIC, PHKA1, KMT5C, CHFR, POLDIP3, HOMER1, DBNDD2, ZNF561, LYPLAL1, ZNF22, FLVCR1, RPL39L, WDR1, SUV39H2, ACOT9, AKR7A2, IER3, PCGF5, KLHL9, MPZL3, UBE2E2, MYO1C, ELOVL5, PFDN5, ELAPOR2, CTSC, DSN1, ZNF91, CRIM1, LGALS3, PTPRA, FAM24B, PUDP, CORO2A, CCNA2, LMBR1L, FMNL2, LRP12, SLC35D2, PHLDA2, ATP6V0E1, AK4, ESRP2, NKX1-1, IL13RA1, HYLS1, RB1, NLRX1, SEMA3C, DCP1B, XRN2, TRPC4AP, TMEM54, TRADD, IQGAP1, NDUFA2, CD99, TXNDC9, MYO5C, LGALS3BP, ATL2, PAPSS2, TRIM21, SLC39A4, TUBB6, ALKBH3, BIN1, TOMM6, UTP15, EHD4, DBN1, OCIAD2, MICB, RIOX1, TRPC1, CCDC106, ARHGEF10, AASS, RNF135, XPO1, PMAIP1, TRIM23, TRIM14, MFSD11, POM121C, ISOC2, PARP3, ZC4H2, ARHGEF16, MIS18BP1, AAAS, PPP1CC, BTG3, KCTD15, LARP6, PGAM5, PFKP, ZNF597, UBP1, ELF4, ZNF329, HINFP, CENPQ, DSG2, KIF1C, PYGL, PM20D2, ZNF134, FBXL2, UPRT, SPATS2L, BOK, MLH1, ZNF217, ELMOD3, ZNF503, HAUS8, STK11, NCAPD3, ECHDC1, FZD6, YTHDC2, PIF1, ZNF253, RND3, GBF1, NOTCH2, ZNF136, TRAF5, LIMCH1, B3GALNT1, B4GALT2, ASAP1, HFE, IRX3, DNAJC22, ENO1, DDX20, HSD17B11, EIF5A2, PLP2, NAGPA, ANKRD6, AHNAK, ZNF331, OGFR, YME1L1, TP53I13, RNF130, CASP4, STXBP2, IFIT5, USP5, ITGB5, NUDT12, CSRP1, DUSP23, MYO1B, TBC1D9, UGT8, BLMH, BBX, B9D2, NAV1, EPHA2, SNRPB, LSR, KIF22, NIBAN1, LTBR, PNPLA4, HNRNPA2B1, DYRK4, WASF3, OBSL1, TSG101, FGD1, TRAPPC4, KLHL5, PLAA, ISL2, HTATIP2, BMAL2, NME3, NINL, CRIP2, PHGDH, GNG12, ANAPC1, TNFRSF10A, CMTM3, DGLUCY, C19orf33, TCEAL8, CAV1, HOXB7, MTUS1, CASP7, NUDT16, ATXN1, ZNF880, ELOVL1, GPX8, SUSD1, ULK2, TMEM87B, ZNF175, PTER, IFT74, ARMCX3, SNAPC2, DCTPP1, RIN3, PRC1, CYP11B1, MYADM, TMEM9B, ZNF586, DSP, TNIK, ZNF165, TSPAN13, KIF7, CENPE, CBR1, FBXO25, MYO1E, TM4SF1, SQOR, ARSJ, PTPRS, OAZ2, COASY, ZNF213, SYPL1, MDK, TMEM64, BCAR3, KIRREL1, MCM4, SNX24, SIGIRR, PPIB, ZNF573, CHMP4C, EAF1, MAGED1, S100A13, DTX3L, ZNF606, GLMP, MID1, MARVELD2, TRIM5, GNA13, EXO1, TBCEL, TUBGCP4, ZNF75A, ZFP3, CDK14, CAST, SNX7, SPINT1, ROBO3, REST, TMEM42, MEX3C, LIX1L, VAMP8, MGST1, ZC3H12C, PRICKLE4, GSTO2, THG1L, APOBEC3B, PLEC, ZNF618, FARP1, CDT1, ECHDC2, CCDC88A, CCND1, ZFP36L1, KLF13, GSPT2, MYO1D, LYSMD2, MID2, DECR1, CHRNA5, CASKIN1, CMTM8, FAH, KRABD3, ELOVL7, TGFB1I1, ATRIP, ZNF558, CDC42EP3, LRFN4, MIPOL1, CHCHD5, CUZD1, DPP7, STX2, FRMD6, ARMCX1, EHBP1L1, UBE2L6, LMAN2, PCNX2, SIX5, XYLT2, SCML1, OXER1, XRCC3, SHANK2, TAF9B, ATP10D, GABBR1, MAP9, ROBO1, SLC16A7, DNAJC15, ZNF462, ARHGAP42, OSMR, CDS1, KANK1, EHHADH, IFI35, CYB561, P4HTM, PRNP, TMEM177, ZNF30, ZNF268, AKAP12, MGST2, STAT6, ME1, SGMS2, TMEM151A, NUP210, INPP4B, ZNF567, FAM171A1, PRMT6, NUDT19, VPS35L, MOCS1, FNBP1, C2CD2, SH3D19, GPR39, PARP8, DNMT1, ZNF785, ITPR3, SKAP2, NEDD4, HACD1, TNFRSF1A, SLC66A3, SCRN1, ZFP28, TMEM216, NMNAT1, TSPAN5, GRAMD1A, H2AX, SLC35F2, TES, TRAF7, LAMB1, SETD1A, ZNF354C, KIAA1586, BBC3, PNO1, PTPRK, IFT27, INCENP, ARHGAP11A, HOMER3, SMARCA2, THAP1, NCAPH, SLC2A10, SNAI2, GPHN, TRRAP, IFT46, ZNF630, LRP10, NQO1, BAG3, SORL1, UEVLD, OSBPL10, CNR2, LTN1, NR1D2, MAPK13, DDX21, PSMB8, SH2D4A, IFI16, GBP3, TSPAN6, IRAK1BP1, SIRT2, HK1, MAP7D3, MRPL51, FBL, FAM241B, ADGRG1, SNAP23, DIP2C, TMEM175, RCAN3, BNIP3, RCCD1, PLPP2, TAP1, RAB31, RPUSD1, MAL2, SMPD4, AGPAT2, CPTP, PGBD1, SPAG16, NEU1, OSBPL6, HSD17B8, TFCP2, YBEY, SERPINB6, VARS1, MGMT, EGLN2, KCNN4, PAWR, TCEAL9, TBC1D8B, NDUFA9, PLIN3, CDK6, ZNF20, TRIM47, CSTF2T, E2F5, POP7, ZDBF2, PRKACB, GALM, FAM50B, ZNF717, FANCM, ZNF350, AIG1, ZNF585A, TLCD5, MFN2, PHLDA3, PTPN21, NNT, PEG10, DDOST, ZYX, TSTD1, PLEKHG4, ZNF71, CDCA3, RHOC, LPAR2, TMCO4, ANAPC5, IRAK1, SPIRE1, EFNA5, MLKL, SFT2D1, TXNRD3, BHLHE40, MARVELD1, DNASE2, PARP6, CMTM7, RAVER2, MYOF, TRIM38, ATP8B1, AP1M2, CDK10, SFXN3, MYEF2, AP1G2, FANCI, AHR, QNG1, POGLUT3, STAP2, MGLL, SHROOM3, BCL9L, MNX1, LHFPL6, SLC43A3, ANXA3, ZNF304, PPP1R13L, CYBA, HLTF, TAF1D, CNBP, RPF1, EPAS1, GLI3, RAD54L, OXCT1, CAVIN1, DZIP1, PLS3, FSAF1, KIFC3, ARPC1B, LPP, MLH3, NCEH1, EFR3A, TCF7L2, MND1, TENT2, CASP8, CBS, MTAP, GALNT3, GRB10, RUVBL1, TOM1, IK, FUCA2, AIFM2, PLEKHO1, ZDHHC4, POLL, SGCE, RANGAP1, NR3C1, RANBP17, PSMB7, AMIGO2, TMBIM1, LRRC8E, RPS6KA1, PATJ, RILPL2, PTGFRN, SLBP, DNASE1L3, INTS9, PTPRM, DSE, THRAP3, FASTK, ZNF256, MYD88, FER, TRIM68, HENMT1, TGFBI, SNX19, GNAI1, F11R, RBMS1, TYMS, RRBP1, MYC, SH3BGRL, MCM2, RPP25, MYH10, FAM169A, GNE, GJC1, STARD4, UTP6, ATP8B2, LASP1, ARAP2, PLCE1, ZNF317, ZNF530, POPDC3, ZNF502, ZSWIM3, ENOSF1, ECI2, TGFBR2, FAT1, RAB34, FAM111A, EPS8, CD320, CHCHD10, FYN, PHF11, RFT1, PLAGL1, UTRN, CHRNA7, TNNT1, SATL1, SPTY2D1, PCMT1, SP100, CSRNP1, TGFB1, ATP9A, CBX7, VRK1, ZNF239, MRFAP1, IKBKE, CCN1, METRNL, LRRK1, TEX261, FADS1, RNF121, SLC25A24, OCLN, WWTR1, CDH2, MLX, ABCC4, RPS6KA4, TNFRSF12A, MOSPD3, AKIRIN2, TRIM34, TSNAXIP1, AVEN, ARHGAP10, ZNF264, IL15RA, DNA2, LONRF3, ZNF419, RAD23B, ZNF468, SETD6, ORC1, NEK9, SAFB, GJB4, HEXB, MON1A, ZNF140, PDHB, LDLRAP1, BASP1, TMEM101, TMEM117, RRAS, BCS1L, CHST10, SPIN3, LAMB2, UBR1, SCHIP1, ANXA1, NDUFAF3, NMRAL1, LATS2, NAP1L5, PGM1, PRSS23, ANXA2, CCNH, ZNF14, RARS2, PRKCZ, LRIF1, PHLDA1, PPIP5K2, EIF2S1, PAICS, MDFIC, RRP7A, RILPL1, VRK2, VPS37A, ZNF347, GCA, EPHB4, ZNF614, LGALS1, EXOC6, MAML2, TRIM59, MED25, CTSZ, EMP3, CDC25C, SLC25A20, SRSF2, PFN2, DHODH, S100A10, VIM, CRTAP, HES1, CYBRD1, ZNF506, RCC1L, CGAS, S100A16, GSDME, TNFRSF10B, EPDR1, GNB5, TBC1D9B, HOOK1, PHACTR2, MCM7, CCNB1, GHDC, SLC39A1, BLVRA, NICOL1, IVD, YAP1, ZDHHC23, PRTFDC1, ENPP4, SMC4, SMARCA1, LGALS8, SPINT2, BAG2, TRIP10, HMBS, CDCA7, ITPRIPL2, GNB4, ZNF550, ZNF827, IER3IP1, CIB1, PRDX2, TCEA2, ALCAM, TNKS2, TBC1D2, B2M, GGH, CHD1, ATP5MK, TSPO, FXYD5, SLC25A43, SLC75A1, NETO2, SH2B1, SACK1H, ADCY3, SLC16A1, TWF2, MNS1, STBD1, CHD7, ZNF280B, SDSL, EPM2AIP1, PJA1, ZNF518B, ZFP37, COL4A2, PIK3R2, E2F8, SLC10A3, SPART, SFN, IL34, BRIP1, FHL2, DNAH14, ZNF559, MAGEH1, SMAP1, NME4, SDHAF3, CAV2, MCMBP, BTN3A2, ZNF155, RILP, SPSB1, PARP12, PTEN, ICAM3, LCMT2, POM121, CAP2, ARHGEF9, NECTIN3, TANC2, PIGQ, ZNF605, PPIC, SMARCA4, ALDH2, MRPL17, RRP9, SLC38A1, ZNF512, CHST15, FERMT2, AMOTL2, NXPH3, LYN, AXL, POLE2, CPNE8, TRMO, HIVEP2, ASPM, WDHD1, GLRX2, TGIF2, GSDMD, CYP2R1, PSMD5, ZNF544, CD9, SYDE1, NACC1, CDC26, TMEM45A, RHOT2, CDC42EP1, ZNF83, MTPAP, PRRG1, GTF2E2, ID3, TUSC3, MVD, ZDHHC5, ZNF426, ZSCAN18, SVIP, SRRT, FAM241A, GULP1, TMEM109, CYB5A, HECTD2, C5orf63, NPDC1, NRSN2, UFSP2, ZAN, PAM, CDCA7L, CYP11B2, ARHGAP8, ZNF285, CPPED1, TBL1X, SND1, LDOC1, SOAT1, ZFP82, ZSCAN16, MCUB, CTDSPL2, TUBA4A, NT5E, CD81, MYO10, MAP7, TRIP6, GNPDA2, MLF1, INPP5K, ZFPL1, NEK6, BOLA1, SLC26A11, SPIN4, CBX6, KNL1, ZNF747, CEP290, PDGFC, HPS1, MVP, TUBG1, CARMIL1, PKP3, KCNK1, TRIM56, LMNA, ZNF215, DHDDS, RPL7, ZNF420, HRH1, TICAM1, CTNNA1, SP110, RIN2, MRPL38, SP140L, AGPAT3, NRIP1, BRCA1, ZNF709, GSTM3, L2HGDH, NSD1, ZDHHC2
Column: 12864_2016_2375_MOESM3_ESM.xlsx-S2_-_CCLE_Expression_Output-Unnamed_2

Paper: PMC4717622 (part 1 of 3)
